Source: Rummagene, which extracts columns of genes from supplementary tables. Genes are given as human symbols even where the study used another organism, and not in the table's order.

Genes (9): SLC2A7 SLC2A3 SLC2A2 SLC2A12 SLC2A6 SLC2A1 SLC2A5 SLC2A11 SLC2A4
Column: pone.0216457.s004.xlsx-S1_Fig_Data-RT-PCR
Caption: RAW data for PLOS ONE.File contains minimal data set used to reach the conclusions drawn in the manuscript including the values behind the means, standard deviations and other measures reported, the values used to build graphs, and the points extracted from images for analysis.(XLSX)  Click here for additional data file

Paper: PMC6508677
